Source: Rummagene, which extracts columns of genes from supplementary tables. Genes are given as human symbols even where the study used another organism, and not in the table's order.

Genes (212): TWIST1, KAT7, WDR5, NR2F6, NFIA, LCOR, BRD4, TCF12, ZBTB7A, USF2, RAD21, AR, PATZ1, IRF3, KDM2A, PAF1, ZNF511, RBPJ, PROX1, ZNF552, JUND, ERF, HNRNPUL1, IRF2, HNF4A, TAF1, NPAS2, TEAD4, TFDP1, FOXP4, ZBTB33, HMGXB3, MAFF, CCAR2, SMARCB1, ZSCAN9, MXD3, GABPA, XBP1, ZNF334, ZGPAT, ZKSCAN8, RUVBL2, ZNF205, PAXIP1, YY1, SMAD4, TBX3, STAT2, CREM, ZNF48, HOMEZ, MAX, ZNF609, ZNF143, KDM3A, ISL2, ZNF544, SOX5, KLF6, NFRKB, ETV5, EP300, LCORL, NCOR1, DMAP1, ZBED5, MBD3, MTA1, MBD1, CEBPB, SAP130, ZNF219, AGO2, CTCF, TGIF2LX, ING5, EZH2, ARID5B, FOXJ3, INO80, MED1, JARID2, HNRNPH1, SATB1, NBN, RREB1, ATF4, STAT3, SP1, STAT1, RFX3, NUCLEOLIN, THRA, DNMT3B, ETS1, SP2, ZSCAN29, ZNF614, SP5, CREB1, ZNF3, HNF1A, FOXP1, SIX4, PBX2, MIXL1, PDS5B, ESR1, SMARCA4, PRDM10, SALL4, EPAS1, ZNF217, FOXA2, CTNNB1, HMG20B, KLF10, RUVBL1, ZNF7, ETV4, UBTF, NRF1, HLF, GFI1, TP63, NR1H4, ATF2, ZNF580, IRF1, RXRA, ZMYM3, FOXN3, ZBTB21, HHEX, NFIC, SMARCC2, BCL6, SLC30A9, RFXANK, CEBPD, TCF7, LMNB1, FOXA1, RERE, MIER2, IRF9, HOXB4, GATAD2A, SMC3, ATF1, ZNF639, TFAP4, ELF3, HDAC2, DPF2, RELA, NR2F2, MCRS1, NR2F1, UBP1, ARNT, SMARCC1, BHLHE41, FOXO1, PDS5A, ZC3H4, INSR, TCF25, LMNA, DRAP1, NR1H2, TEAD1, BCLAF1, SOX6, RAD51, SNRNP70, ZNF281, PPARA, CEBPA, TCF7L2, ZBTB26, ATF3, TBL1XR1, SKI, ZHX3, FOSL2, HIF1A, SFPQ, ZFP91, HNF4G, ZNF331, MLX, KLF9, ZNF12, TEAD3, PTEN, KLF16, HBP1, REST, GMEB2, TARDBP, TCF4, GATAD1, HNF1B, XRCC5, HOXA13, ASH2L, ZNF335, TP53, KDM1A, CBX1
Column: 44319_2026_934_MOESM3_ESM.xlsx-Sheet1-Unnamed_2

Genes (203): HNRNPUL1, HNRNPK, ZNF431, THAP11, ZHX2, TGIF2, EZH2, SRSF3, SMARCE1, CEBPG, PLRG1, ZNF609, HNRNPLL, IRF1, ZKSCAN1, FIP1L1, XRCC5, ZNF217, MYBL2, HNF4A, MED1, THRA, CREB1, HNF1A, ATF1, ATM, FOXA1, AHR, TARDBP, GABPB1, MIER3, AGO1, FOSL2, ZNF221, RNF2, HMGXB4, RAD21, ETV4, PAXIP1, CTCF, EGR1, ARHGAP35, U2AF2, MXD4, RFX1, NIPBL, SFPQ, SMARCA4, FOXC1, IKZF5, HBP1, PPARG, HNRNPL, RBFOX2, SNRNP70, ZEB2, ZNF282, FOXK2, ZNF384, RARA, CEBPA, INO80, RBM25, E2F7, REST, SMC1A, KDM1A, SRF, NR2F6, U2AF1, ERF, ARID4B, NFE2L2, ISL1, HMG20A, TOE1, ZNF558, ARID3A, AHDC1, NCOA3, MYRF, BRD2, ZNF219, ZNF605, CCAR2, FBP1, SRSF7, KMT2B, ZNF792, IRF3, GATA4, MNT, ZNF143, SRSF1, LCORL, ZNF652, PPARA, WWTR1, ZFP1, SRSF4, NR2F2, IRF9, FOXA3, TCF7L2, PCBP2, PTBP1, ZNF24, ZBTB40, ZMYM2, STAT2, CBX1, MBNL3, RUVBL2, GTF2F1, BRD4, HDAC1, ZNF644, ZNF207, SP1, HCFC1, DPF2, MAX, NFYC, SUZ12, ZEB1, RXRA, GABPA, AGO2, NFKBIZ, YAP1, SIX4, SOX13, ZBTB33, HNRNPH1, MBD4, THRB, NFIL3, TAF15, EP300, SIX1, KLF11, SAFB2, KAT7, GATA2, SIN3B, SMARCA2, FOXK1, TCF12, HIC2, RXRB, YY1, MCRS1, HDAC2, SKI, PHB2, MLX, TBX3, SOX6, CEBPB, BRD3, ATF7, YBX1, ZBTB25, HNF4G, KDM6A, HNRNPC, RBM39, RCOR2, IKZF1, STAT1, PHF5A, ZGPAT, FUS, RUVBL1, ZFP36, ZNF816, TRIM22, FOXA2, SMARCC2, HAT1, TFE3, NONO, GFI1, GLYR1, CBX5, NFIC, SPI1, ZNF503, KDM3A, ATF3, SSRP1, ZFP64, DLX6, HLF, KAT8, RBM22, TFCP2, KAT2B, BCLAF1, PCBP1, SRSF9, CHD4, PRPF4
Column: 44319_2026_934_MOESM3_ESM.xlsx-Sheet1-Unnamed_5

Paper: PMC13694279
